Gene lists read by software from the paper's tables and supplementary files (Rummagene). Names were converted to human gene symbols, whatever the organism studied; row order is not kept.

Genes (1463): AAAS, AATF, ABCB1, ABL1, ABRAXAS1, ABRAXAS2, ACOT13, ACTR10, ACTR1A, ACTR1B, ACTR2, ACTR3, ACVR1, ACVR1B, ADAM17, ADAMTS1, ADD3, AFAP1L2, AGAP2, AGBL5, AGO3, AHCTF1, AIF1, AJUBA, AKAP8, AKAP8L, AKAP9, AKT1, ALKBH4, ALMS1, ANAPC1, ANAPC10, ANAPC11, ANAPC13, ANAPC15, ANAPC16, ANAPC2, ANAPC4, ANAPC5, ANAPC7, ANGEL2, ANK3, ANKLE2, ANKRD17, ANKRD53, ANKRD54, ANLN, ANXA1, ANXA11, ANXA2, APAF1, APC, APC2, APEX1, APP, APPL1, APPL2, ARF1, ARF6, ARHGEF10, ARHGEF2, ARID3A, ARL2BP, ARL3, ARL8A, ARL8B, ARPP19, ASAH2, ASCL1, ASNS, ASPM, ATAD5, ATAT1, ATF2, ATM, ATRX, AUNIP, AURKA, AURKAIP1, AURKB, AURKC, AZI2, BACH1, BANF1, BAX, BAZ1B, BBS4, BCAT1, BCCIP, BCL2, BCL2L1, BCL3, BCL6, BECN1, BEX4, BID, BIN3, BIRC5, BIRC6, BLM, BMP4, BMP7, BOD1, BOD1L1, BOD1L2, BORA, BRCA1, BRCA2, BRCC3, BRD4, BRD7, BRINP1, BRINP2, BRINP3, BRSK1, BRSK2, BTC, BTG1, BTG2, BTG3, BTG4, BTN2A2, BTRC, BUB1, BUB1B, BUB3, C6orf89, CACUL1, CALM1, CALM2, CALM3, CAMK2A, CAPG, CAPN6, CARM1, CASP2, CAV2, CBX1, CBX3, CBX5, CCDC124, CCDC66, CCDC69, CCDC8, CCL2, CCNA1, CCNA2, CCNB1, CCNB1IP1, CCNB2, CCNB3, CCND1, CCND2, CCND3, CCNE1, CCNE2, CCNF, CCNG1, CCNG2, CCNH, CCNI, CCNI2, CCNJ, CCNJL, CCNO, CCNP, CCNY, CCP110, CCSAP, CD28, CDC14A, CDC14B, CDC14C, CDC16, CDC20, CDC20B, CDC23, CDC25A, CDC25B, CDC25C, CDC26, CDC27, CDC34, CDC42, CDC45, CDC5L, CDC6, CDC7, CDC73, CDCA5, CDCA8, CDH13, CDK1, CDK10, CDK11A, CDK11B, CDK13, CDK14, CDK2, CDK2AP2, CDK3, CDK4, CDK5RAP2, CDK5RAP3, CDK6, CDK7, CDKN1A, CDKN1B, CDKN1C, CDKN2A, CDKN2B, CDKN2C, CDKN2D, CDKN3, CDT1, CDX2, CEBPB, CECR2, CENPA, CENPB, CENPC, CENPE, CENPF, CENPH, CENPI, CENPK, CENPM, CENPN, CENPO, CENPQ, CENPS, CENPT, CENPU, CENPV, CENPW, CENPX, CEP104, CEP120, CEP126, CEP128, CEP131, CEP135, CEP152, CEP162, CEP164, CEP170, CEP19, CEP192, CEP250, CEP290, CEP295, CEP350, CEP41, CEP43, CEP44, CEP55, CEP57, CEP63, CEP70, CEP72, CEP76, CEP78, CEP85, CEP89, CEP95, CEP97, CETN1, CETN2, CFDP1, CFL1, CHAMP1, CHD3, CHEK1, CHEK2, CHFR, CHMP1A, CHMP1B, CHMP2A, CHMP2B, CHMP3, CHMP4A, CHMP4B, CHMP4C, CHMP5, CHMP6, CHMP7, CHTF8, CIAO1, CIAO2B, CIB1, CIT, CKAP2, CKAP2L, CKAP5, CKS1B, CKS2, CLASP1, CLASP2, CLIC4, CLIP1, CLSPN, CLTA, CLTC, CLTCL1, CNEP1R1, CNOT1, CNOT10, CNOT11, CNOT12, CNOT2, CNOT3, CNOT4, CNOT6, CNOT6L, CNOT7, CNOT8, CNOT9, CNTRL, CNTROB, CPAP, CRADD, CRLF3, CRMP1, CSNK1A1, CSNK1D, CSNK1E, CSPP1, CTC1, CTCF, CTDNEP1, CTDP1, CTDSP1, CTDSP2, CTDSPL, CTNNB1, CTNND1, CTTN, CUL1, CUL2, CUL3, CUL4A, CUL4B, CUL5, CUL7, CUL9, CXCR2, CXCR5, CYLD, CYP1A1, DACT1, DAPK3, DBF4, DBF4B, DCDC1, DCDC2, DCLRE1B, DCTN1, DCTN2, DCTN3, DCTN4, DCTN5, DCTN6, DCUN1D3, DDB1, DDIAS, DDX11, DDX3X, DEFA5, DGKZ, DHFR, DIAPH1, DIDO1, DIS3L2, DLG1, DLGAP5, DMC1, DMRT1, DNA2, DNAAF1, DNM2, DNMT3A, DONSON, DRD2, DRD3, DRG1, DSCC1, DSN1, DTL, DTNBP1, DUSP1, DUSP3, DYNC1H1, DYNC1I1, DYNC1I2, DYNC1LI1, DYNC1LI2, DYNLL1, DYNLT1, DYNLT3, E2F1, E2F3, E2F4, E2F6, E2F7, E2F8, E4F1, ECD, ECRG4, ECT2, EDN1, EDN3, EFHC1, EGF, EGFR, EID3, EIF4E, EIF4EBP1, EIF4G1, EMD, EME1, EME2, EML1, EML2, EML4, ENSA, ENTR1, EP300, EPB41, EPGN, EPS8, ERCC1, ERCC2, ERCC3, ERCC4, ERCC6L, EREG, ERF, ERH, ESPL1, ESRRB, EVI5, EXOC1, EXOC2, EXOC3, EXOC4, EXOC5, EXOC6, EXOC7, EZH2, EZR, FAM107A, FAM110A, FAM110C, FAM161A, FAM9A, FAM9B, FAM9C, FANCD2, FAP, FBF1, FBXL12, FBXL15, FBXL18, FBXL22, FBXL3, FBXL7, FBXL8, FBXO28, FBXO31, FBXO43, FBXO5, FBXO7, FBXW11, FBXW5, FGF10, FGF8, FGFR1, FHL1, FKBP6, FLCN, FLNA, FMN2, FOXA1, FOXC1, FOXG1, FOXM1, FOXN3, FOXO4, FRY, FSD1, FZD3, FZR1, GADD45A, GADD45GIP1, GAS1, GBF1, GDI1, GEM, GEN1, GFI1, GFI1B, GIGYF2, GINS1, GIPC1, GIT1, GJA1, GJC2, GML, GMNN, GNAI1, GNAI2, GNAI3, GOLGA2, GOLGA8N, GOLGA8O, GOLGA8R, GPATCH11, GPNMB, GPR132, GPSM2, GSPT1, GTSE1, H2AX, HASPIN, HAUS1, HAUS2, HAUS3, HAUS4, HAUS5, HAUS6, HAUS7, HAUS8, HDAC3, HECA, HECW2, HEPACAM2, HES1, HGF, HINFP, HIRA, HJURP, HMCN1, HMCN2, HMGA2, HMGB1, HMGB2, HMMR, HNRNPU, HORMAD1, HORMAD2, HRAS, HSF1, HSP90AA1, HSP90B1, HSPA1A, HSPA1B, HSPA2, HSPA5, HSPB1, HTR3A, HTT, HUS1, HUS1B, HYAL1, ICAM2, ID2, ID4, IGF1, IGF2, IHO1, IK, IKBKG, IL10, IL16, IL1A, IL1B, INCENP, INHBA, INO80, INS, INSR, INTS13, INTS3, INVS, IQCB1, IQGAP1, IQGAP3, IRAG2, IST1, ITGB1, ITGB3BP, JADE1, JTB, KANK2, KANSL1, KASH5, KAT14, KAT2A, KAT2B, KAT8, KATNA1, KATNAL1, KATNAL2, KATNB1, KATNBL1, KBTBD8, KCNA5, KCNH5, KDF1, KDM8, KEAP1, KHDRBS1, KIF11, KIF13A, KIF14, KIF15, KIF18A, KIF18B, KIF20A, KIF20B, KIF22, KIF23, KIF25, KIF2A, KIF2B, KIF2C, KIF3B, KIF4A, KIF4B, KIFAP3, KIFC1, KIZ, KLF11, KLF4, KLHDC8B, KLHL13, KLHL18, KLHL21, KLHL22, KLHL42, KLHL9, KMT2E, KMT5B, KMT5C, KNL1, KNSTRN, KNTC1, KPNA7, KPNB1, L3MBTL1, LAP3, LATS1, LATS2, LCMT1, LGMN, LIG1, LIG4, LIMA1, LIMK2, LLGL1, LLGL2, LMNA, LPIN1, LRP5, LRPPRC, LRWD1, LSM10, LSM11, LYRM1, LZTS1, LZTS2, MACROH2A1, MAD1L1, MAD2L1, MAD2L1BP, MAD2L2, MAEA, MAGI2, MAK, MAP10, MAP1S, MAP2K1, MAP2K2, MAP2K3, MAP2K4, MAP2K5, MAP2K6, MAP2K7, MAP3K1, MAP3K14, MAP3K19, MAP3K2, MAP3K20, MAP3K3, MAP3K4, MAP3K8, MAP4, MAP4K1, MAP4K2, MAP4K3, MAP4K4, MAP4K5, MAP7D1, MAP7D3, MAP9, MAPK1, MAPK14, MAPK15, MAPKBP1, MAPRE1, MAPRE2, MAPRE3, MARK4, MASTL, MAU2, MAX, MBD5, MCIDAS, MCM10, MCM2, MCM3, MCM4, MCM5, MCM6, MCM7, MCM8, MCPH1, MDC1, MDM2, MDM4, MEAF6, MECP2, MEI4, MEIKIN, MEIOC, MEIS2, MELK, MEN1, MEPCE, MICAL1, MICAL3, MID1, MIIP, MINK1, MIS12, MIS18BP1, MISP, MITD1, MKI67, MLH1, MLH3, MMS19, MNAT1, MOS, MPLKIP, MRE11, MRGPRX2, MRNIP, MSH2, MSH3, MSH4, MSTO1, MTA3, MTBP, MTCL1, MTUS1, MUC1, MUS81, MYB, MYBL1, MYBL2, MYC, MYH10, MYH9, MYLK, MYO16, MYO19, MZT1, MZT2A, MZT2B, NAA10, NAA50, NABP1, NABP2, NACC2, NAE1, NASP, NAT10, NBN, NCAPD2, NCAPD3, NCAPG, NCAPG2, NCAPH, NCAPH2, NCOR1, NDC80, NDE1, NDEL1, NEDD1, NEDD9, NEIL2, NEK1, NEK11, NEK2, NEK3, NEK4, NEK6, NEK7, NEK9, NES, NEUROG1, NEXMIF, NF2, NFE2L1, NGRN, NHERF1, NIFK, NIN, NINL, NIPBL, NKX3-1, NLE1, NME6, NOAZFP, NOL6, NOLC1, NOP53, NOX5, NPAT, NPM1, NPM2, NR3C1, NRK, NSFL1C, NSL1, NSMCE1, NSMCE2, NSMCE3, NSMCE4A, NSUN2, NTMT1, NTNG2, NUBP2, NUDCD2, NUDT15, NUF2, NUMA1, NUP107, NUP133, NUP214, NUP37, NUP43, NUP62, NUP85, NUP88, NUSAP1, OBSL1, ODAM, ODF2, OFD1, OPN1LW, OPN1MW, OPTN, OR1A2, OR2A4, ORC1, ORC2, ORC3, ORC4, ORC5, ORC6, OVOL1, OXSR1, P3H4, PAFAH1B1, PAK1, PAK2, PAK3, PAK4, PAK5, PAK6, PARP3, PARP4, PAX6, PBK, PBRM1, PBX1, PCBP4, PCID2, PCM1, PCNA, PCNT, PDCD6IP, PDE4DIP, PDGFB, PDGFRB, PDS5A, PDS5B, PDXP, PELI1, PES1, PHB2, PHF13, PHF2, PHF23, PHF6, PHF8, PHIP, PHLDA1, PHOX2B, PIAS1, PIBF1, PIDD1, PIK3C3, PIK3CB, PIK3R4, PIM2, PIM3, PIN1, PIN4, PINX1, PITPNM1, PKD1, PKD2, PKHD1, PKIA, PKMYT1, PKN1, PKN2, PKP4, PLAGL1, PLCB1, PLCD3, PLEKHG6, PLK1, PLK2, PLK3, PLK4, PLK5, PLRG1, PMF1, PML, PNPT1, POC1A, POC1B, POGZ, POLA1, POLA2, POLB, POLDIP2, POLE, POLE2, POLE3, POLE4, PPAT, PPM1D, PPME1, PPP1CB, PPP1CC, PPP1R10, PPP1R12A, PPP1R12B, PPP1R9B, PPP2CA, PPP2CB, PPP2R1A, PPP2R2A, PPP2R2D, PPP2R3C, PPP2R5C, PPP3CA, PPP5C, PPP6C, PRC1, PRCC, PRDM5, PRIM1, PRIM2, PRKACA, PRKAR2B, PRKCA, PRKCB, PRKCE, PRKDC, PRMT1, PRMT2, PRMT5, PRPF19, PRPF40A, PSD, PSD2, PSEN1, PSEN2, PSMA1, PSMA2, PSMA3, PSMA4, PSMA5, PSMA6, PSMA7, PSMA8, PSMB1, PSMB10, PSMB11, PSMB2, PSMB3, PSMB4, PSMB5, PSMB6, PSMB7, PSMB8, PSMB9, PSMC1, PSMC2, PSMC3, PSMC4, PSMC5, PSMC6, PSMD1, PSMD10, PSMD11, PSMD12, PSMD13, PSMD14, PSMD2, PSMD3, PSMD4, PSMD5, PSMD6, PSMD7, PSMD8, PSMD9, PSME1, PSME2, PSME3, PSME4, PSMF1, PSMG2, PSRC1, PSTPIP1, PTCH1, PTEN, PTP4A1, PTPA, PTPN11, PTPN3, PTPN6, PTTG1, PTTG2, RAB11A, RAB11FIP3, RAB11FIP4, RAB21, RAB35, RAB6C, RAB8A, RACGAP1, RACK1, RAD1, RAD17, RAD21, RAD21L1, RAD50, RAD51, RAD51B, RAD51C, RAD52, RAD54B, RAD9A, RAD9B, RAE1, RALA, RALB, RAN, RANBP1, RANGAP1, RAP2A, RASA1, RASGEF1B, RASSF1, RASSF10, RASSF2, RB1, RBBP8, RBL1, RBL2, RBM38, RBX1, RCC1, RCC2, RDX, REC8, RECQL5, REEP3, REEP4, RFPL1, RFWD3, RGCC, RGS12, RGS14, RHOA, RHOB, RHOC, RHOU, RIF1, RINT1, RIOK2, RIPK1, RIPOR2, RMDN1, RMDN2, RMDN3, RNASEH2B, RNF2, RNF212, RNF212B, RNF4, RNF8, ROCK1, ROCK2, ROPN1B, RPA1, RPA2, RPA3, RPA4, RPL26, RPRM, RPS27A, RPS27L, RPS3, RPS6KB1, RPTOR, RRM1, RRM2, RRS1, RSPH1, RTEL1, RTF2, RTKN, RTRAF, RXFP3, SAC3D1, SACK1D, SAPCD2, SBDS, SBK2, SCCPDH, SCRIB, SDCBP, SDCCAG8, SEH1L, SEM1, SENP2, SENP6, SEPTIN1, SEPTIN10, SEPTIN11, SEPTIN12, SEPTIN14, SEPTIN2, SEPTIN3, SEPTIN4, SEPTIN5, SEPTIN6, SEPTIN7, SEPTIN8, SEPTIN9, SETD2, SETDB2, SETMAR, SFI1, SFN, SGO1, SGO2, SH2B1, SH3GLB1, SHCBP1, SHCBP1L, SHOC1, SIK1, SIN3A, SIRT2, SIRT7, SKA1, SKA2, SKA3, SKP1, SKP2, SLC25A5, SLC2A1, SLC34A1, SLF1, SLF2, SLFN11, SLK, SMAD3, SMARCA5, SMARCD3, SMC1A, SMC1B, SMC2, SMC3, SMC4, SMC5, SMC6, SMOC2, SMPD3, SNCG, SNX18, SNX33, SNX9, SON, SOX4, SPAG5, SPAG8, SPART, SPAST, SPC24, SPC25, SPDL1, SPDYA, SPECC1L, SPHK1, SPICE1, SPIN1, SPIRE1, SPIRE2, SPOUT1, SPRY1, SPRY2, SPTBN1, SRA1, SRSF2, SS18L1, SSH1, SSNA1, SSTR5, STAG1, STAG2, STAG3, STAMBP, STARD9, STAT5B, STIL, STK10, STK24, STK25, STK26, STK3, STK33, STK39, STK4, STMN1, STOX1, STRADA, STRADB, STX1B, SUGT1, SUMO3, SUN2, SUV39H1, SVIL, SYCE1, SYCE1L, SYCE2, SYCE3, SYCP1, SYCP2, SYCP2L, SYCP3, SYF2, SYN1, TACC1, TACC2, TACC3, TADA3, TAF10, TAF1D, TAF2, TAL1, TAOK1, TAOK2, TAOK3, TAS1R2, TAS2R13, TBCCD1, TBCD, TBCE, TBCK, TBL1X, TBL1XR1, TCF3, TENT4A, TEP1, TERF1, TERF2, TERT, TEX11, TEX12, TEX14, TFAP4, TFDP1, TFDP2, TFDP3, TGFA, TGFB1, THAP1, TICRR, TIMP2, TIPIN, TM4SF5, TMEM14B, TMEM201, TMEM250, TMEM8B, TMOD3, TNF, TNIK, TNKS, TOM1L1, TOM1L2, TOP2A, TOP2B, TOP3B, TOPBP1, TOPORS, TP53, TP53BP1, TP73, TPD52L1, TPPP, TPR, TPRA1, TPT1, TPX2, TRAPPC12, TRAPPC14, TRIAP1, TRIM35, TRIM36, TRIM39, TRIM71, TRIOBP, TRIP13, TSG101, TTC19, TTC23L, TTC28, TTK, TTL, TTLL12, TTN, TTYH1, TUBA1A, TUBA1B, TUBA1C, TUBA3E, TUBA4A, TUBA4B, TUBA8, TUBAL3, TUBB, TUBB1, TUBB2A, TUBB2B, TUBB3, TUBB4A, TUBB4B, TUBB6, TUBB8, TUBB8B, TUBD1, TUBE1, TUBG1, TUBG2, TUBGCP2, TUBGCP3, TUBGCP4, TUBGCP5, TUBGCP6, TXNDC9, TYMS, UBA3, UBA52, UBB, UBC, UBD, UBE2C, UBE2D1, UBE2E1, UBE2E2, UBE2I, UBE2S, UBXN2B, UHMK1, UMOD, UNC119, URB2, USH1C, USP16, USP17L2, USP2, USP22, USP26, USP29, USP3, USP37, USP44, USP47, USP50, USP8, UVRAG, UXT, VCP, VCPIP1, VPS37B, VPS4A, VPS4B, VRK1, WAPL, WASHC5, WASL, WDHD1, WDR62, WDR73, WEE1, WEE2, WIZ, WNT10B, WNT9A, WRAP73, XPC, XPO1, XRCC1, XRCC2, XRCC3, YEATS2, YEATS4, YPEL5, YTHDC2, YWHAE, YWHAG, ZC3H12D, ZFP36L1, ZFP36L2, ZFYVE19, ZFYVE26, ZMPSTE24, ZNF207, ZNF268, ZNF276, ZNF324, ZNF365, ZNF385A, ZNF655, ZNF830, ZNRD2, ZPR1, ZSCAN4, ZW10, ZWILCH, ZWINT
Column: 41467_2025_57671_MOESM4_ESM.xlsx-Mitotic_proteins-Unnamed_3

Genes (166): AAAS, ABRAXAS2, ACTR2, ACTR3, ALMS1, ANKRD53, ASPM, AUNIP, AURKA, AURKB, AURKC, BCCIP, BEX4, BIRC6, BOD1, BOD1L1, BOD1L2, BRCC3, CALM1, CALM2, CALM3, CCNB1, CDC14A, CDC14B, CDC14C, CDC20, CDC25B, CDC6, CDK5RAP2, CENPE, CENPF, CEP104, CEP128, CEP19, CEP44, CEP63, CEP85, CEP89, CEP95, CETN1, CKAP2, CKAP2L, CKAP5, CSPP1, CTDP1, CTNNB1, CUL3, DCTN1, DCTN4, DDX11, DLGAP5, DNAAF1, DSN1, DYNC1I1, DYNC1LI1, EFHC1, EML1, FAM110A, FAM110C, FAM161A, FBF1, FMN2, FRY, GOLGA2, GPSM2, HAUS1, HAUS8, HNRNPU, HSF1, IK, IKBKG, IRAG2, KASH5, KATNA1, KATNAL1, KATNAL2, KATNB1, KATNBL1, KIF11, KIF20B, KIF2A, KLHL21, KLHL22, KNSTRN, KNTC1, KPNB1, LATS1, LATS2, MAD1L1, MAD2L1, MAP10, MAPK14, MAPKBP1, MISP, MTCL1, NDE1, NEDD1, NEDD9, NEK2, NEK6, NEK7, NIN, NPM1, NSFL1C, NUBP2, NUDCD2, NUMA1, NUP62, ODF2, OR2A4, PKP4, PLEKHG6, PLK1, PLK2, PLK3, PLK4, POC1A, POC1B, PPP2CA, PPP2CB, PRC1, PSRC1, RAB11A, RAD21, RAE1, RASSF1, RASSF10, RGS14, RMDN1, RMDN2, RMDN3, SACK1D, SBDS, SGO1, SMC1A, SMC3, SPAG5, SPDL1, SPOUT1, STAG1, STAG2, TACC3, TBCCD1, TMEM201, TNKS, TOPBP1, TOPORS, TPT1, TPX2, TTC28, TUBG1, TUBGCP2, TUBGCP3, TUBGCP4, TUBGCP5, TUBGCP6, UBXN2B, UMOD, UNC119, UXT, VPS4A, VPS4B, WDR62, WDR73, YPEL5, ZW10
Column: 41467_2025_57671_MOESM4_ESM.xlsx-Spindle_pole-Unnamed_3

Genes (193): AAAS, ABRAXAS1, ABRAXAS2, ACTR10, ACTR1A, ACTR1B, ANKRD53, APC, ARHGEF10, ARHGEF2, ARL3, AURKA, AURKB, AURKC, BCCIP, BECN1, BIRC5, BOD1, BOD1L1, BOD1L2, BORA, BUB3, CALM1, CALM2, CALM3, CAPN6, CCNB1, CCSAP, CDC20, CDC42, CDK1, CDK5RAP2, CDT1, CENPA, CENPC, CENPE, CENPH, CEP120, CEP126, CEP192, CEP295, CEP97, CHAMP1, CHEK2, CHMP1A, CHMP1B, CHMP2A, CHMP2B, CHMP4B, CHMP4C, CHMP5, CKAP5, CLASP1, CLASP2, CLTC, CPAP, CSNK1D, CUL3, DCTN1, DCTN2, DLG1, DRG1, DYNC1H1, DYNLT1, DYNLT3, ECT2, EFHC1, EML1, ESPL1, EZR, FAM161A, FGF10, FLNA, FSD1, GJA1, GNAI1, GOLGA2, GPSM2, HAUS2, HNRNPU, HSPA1A, HSPA1B, HTT, INTS13, ITGB1, KIF11, KIF18A, KIF18B, KIF23, KIF2A, KIF2C, KIF3B, KIF4A, KIF4B, KIFC1, KLHL21, KLHL22, KNL1, KNSTRN, KNTC1, KPNB1, LIMK2, MAD1L1, MAD2L1, MAP10, MAP4, MAP9, MAPRE1, MAPRE3, MCPH1, MECP2, MIS12, MISP, MSTO1, MYBL2, MZT1, NDC80, NDE1, NDEL1, NEIL2, NEK2, NSFL1C, NUF2, NUMA1, NUP62, NUSAP1, PAFAH1B1, PARP3, PARP4, PAX6, PCNT, PDE4DIP, PIBF1, PKD1, PLK1, PLK2, POC1A, POLB, PRC1, PSRC1, PTPA, RAB11A, RACGAP1, RAE1, RAN, RB1, RCC1, RCC2, RHOA, RIPOR2, SAPCD2, SBDS, SEH1L, SETD2, SGO1, SIRT2, SKA1, SKA2, SKA3, SMC1A, SMC3, SPAG5, SPAST, SPC25, SPDL1, SPICE1, SPRY1, SPRY2, STAG1, STAG2, STIL, STMN1, SUN2, TACC1, TACC2, TACC3, TBCE, TEX14, TNKS, TPPP, TPR, TPX2, TTK, TUBG1, TUBG2, TUBGCP3, UBXN2B, VCP, VPS4B, WDR62, WRAP73, ZNF207, ZW10
Column: 41467_2025_57671_MOESM4_ESM.xlsx-Microtubule-Unnamed_3

Genes (151): ABRAXAS1, ABRAXAS2, AHCTF1, ANAPC16, APC, AURKB, AURKC, BECN1, BIRC5, BOD1, BOD1L1, BOD1L2, BUB1, BUB1B, BUB3, CBX5, CCNB1, CDC42, CDK1, CDT1, CENPA, CENPC, CENPE, CENPF, CENPH, CENPI, CENPK, CENPM, CENPN, CENPO, CENPQ, CENPS, CENPT, CENPU, CENPV, CENPW, CENPX, CFDP1, CHAMP1, CKAP5, CLASP1, CLASP2, CLIP1, CSNK1A1, DCTN1, DCTN2, DCTN3, DCTN4, DCTN5, DCTN6, DSN1, DYNC1I1, DYNC1LI1, DYNC1LI2, DYNLL1, DYNLT3, ECT2, ERCC6L, FBXO28, GPATCH11, HASPIN, HJURP, HNRNPU, HSF1, IK, INCENP, ITGB3BP, KANSL1, KAT2B, KAT8, KIF18A, KIF22, KIF2B, KIF2C, KNL1, KNSTRN, KNTC1, LRWD1, MAD1L1, MAD2L1, MEAF6, MEIKIN, MIS12, MIS18BP1, MTBP, NDC80, NDE1, NDEL1, NEK2, NSL1, NUDCD2, NUF2, NUP107, NUP133, NUP37, NUP43, NUP85, ORC2, PAFAH1B1, PELI1, PHF2, PHF6, PINX1, PLK1, PMF1, POGZ, PPP1CC, PPP1R12A, PSEN1, PSEN2, RACGAP1, RANGAP1, RASSF2, RB1, RCC2, REC8, RNF4, SEH1L, SENP6, SEPTIN2, SEPTIN6, SEPTIN7, SGO1, SGO2, SIN3A, SIRT2, SKA1, SKA2, SKA3, SMC1A, SMC2, SMC4, SPAG5, SPC24, SPC25, SPDL1, SPOUT1, SS18L1, SUGT1, SUMO3, TEX14, TP53BP1, TPR, TRAPPC12, TTK, XPO1, ZNF207, ZNF276, ZW10, ZWILCH, ZWINT
Column: 41467_2025_57671_MOESM4_ESM.xlsx-Kinetochore-Unnamed_3

Genes (215): ADD3, AGO3, AHCTF1, AKAP8, ANAPC16, ATRX, AURKA, AURKB, AURKC, BAZ1B, BIRC5, BLM, BOD1, BOD1L1, BOD1L2, BRCA1, BRCA2, BRD4, BUB1, BUB1B, BUB3, CBX3, CCNB1, CCNB1IP1, CDK2, CDT1, CDX2, CEBPB, CENPA, CENPB, CENPC, CENPE, CENPF, CENPH, CENPK, CENPM, CENPN, CENPO, CENPS, CENPT, CENPU, CENPV, CENPW, CENPX, CFDP1, CHAMP1, CHEK1, CHMP1A, CKAP5, CLASP1, CLASP2, CSNK1A1, CTCF, DCTN3, DCTN5, DCTN6, DMC1, DSN1, DYNC1I1, DYNC1LI1, DYNLT3, EID3, ERCC6L, ESRRB, FAM9A, FAM9B, FAM9C, FANCD2, FBXO28, FKBP6, GPATCH11, H2AX, HJURP, HMGB1, HMGB2, HNRNPU, HORMAD1, HORMAD2, HSF1, HSPA2, HUS1, HUS1B, IHO1, INCENP, ITGB3BP, KANSL1, KASH5, KIF2B, KIF2C, KIFAP3, KMT5B, KMT5C, KNL1, KNSTRN, KNTC1, L3MBTL1, LIG4, LRPPRC, LRWD1, MACROH2A1, MAD1L1, MAD2L1, MEAF6, MEI4, MEIKIN, MIS12, MIS18BP1, MLH1, MLH3, MSH4, NCAPD2, NCAPD3, NCAPG, NCAPG2, NCAPH, NCAPH2, NDC80, NDE1, NDEL1, NEK2, NIFK, NOL6, NSL1, NSMCE1, NSMCE2, NSMCE3, NSMCE4A, NUDCD2, NUF2, NUP107, NUP133, NUP37, NUP43, NUP85, ORC2, P3H4, PELI1, PES1, PHF2, PHF6, PINX1, PLK1, PMF1, PPP1CC, RAD1, RAD21, RAD21L1, RAD50, RAD51, RAD9A, RAD9B, RANGAP1, RASSF2, RCC1, REC8, RGS12, RIF1, RNF212, RNF212B, RRS1, RSPH1, SEH1L, SEPTIN2, SEPTIN6, SEPTIN7, SGO1, SGO2, SHOC1, SKA1, SKA2, SKA3, SMARCA5, SMC1A, SMC1B, SMC2, SMC3, SMC4, SMC5, SMC6, SPAG5, SPC24, SPC25, SPDL1, SPOUT1, SS18L1, STAG1, STAG2, STAG3, SUN2, SUV39H1, SYCE1, SYCE1L, SYCE2, SYCE3, SYCP1, SYCP2, SYCP2L, SYCP3, SYN1, TEX11, TEX12, TEX14, TOP2A, TOP3B, TOPBP1, TP53BP1, TTN, TUBG1, UBE2I, WAPL, ZNF207, ZNF276, ZW10, ZWILCH, ZWINT
Column: 41467_2025_57671_MOESM4_ESM.xlsx-Condensed_chromosome-Unnamed_3

Genes (42): APP, ARL8A, ARL8B, AURKA, AURKB, AURKC, CCDC69, CDC42, CDC6, CDCA8, CENPE, CENPV, CTDP1, CTTN, EML1, GEM, HNRNPU, INCENP, KIF14, KIF18A, KIF18B, KIF20B, KIF23, KIF4A, KIF4B, KLHL21, LZTS2, MAP10, MAP9, MAPRE1, MAPRE2, MAPRE3, MLH1, NUMA1, OR2A4, PKP4, PLK1, RACGAP1, RCC2, RIF1, TTK, UNC119
Column: 41467_2025_57671_MOESM4_ESM.xlsx-Midzone-Unnamed_3

Genes (184): AGAP2, AGBL5, ALKBH4, ANKRD54, ANLN, ANXA11, ANXA2, APC2, ARF6, ARL2BP, ARL3, ARL8A, ARL8B, ASPM, AURKA, AURKB, AURKC, BCL3, BIRC5, BIRC6, C6orf89, CAPG, CCDC124, CCDC66, CCDC69, CDC42, CDCA8, CDK1, CENPC, CENPE, CENPF, CENPV, CEP126, CEP44, CEP55, CHAMP1, CHMP1A, CHMP1B, CHMP2A, CHMP2B, CHMP3, CHMP4A, CHMP4B, CHMP4C, CHMP5, CHMP6, CHMP7, CLIC4, CNTRL, CRMP1, CTDP1, CTNND1, DCDC1, DCTN3, DDX11, DEFA5, DNM2, DTNBP1, ECT2, ENTR1, ERH, EXOC1, EXOC2, EXOC3, EXOC4, EXOC5, EXOC6, EXOC7, GDI1, GEM, GNAI1, GNAI2, GNAI3, HEPACAM2, HNRNPU, HSP90B1, HSPA5, IL16, INCENP, IQGAP1, IST1, JTB, KATNA1, KATNB1, KATNBL1, KEAP1, KIF13A, KIF14, KIF20A, KIF20B, KIF23, KIF3B, KIF4A, KLHDC8B, KLHL13, KLHL9, LAP3, LYRM1, LZTS2, MAK, MAP10, MAPRE3, MARK4, MBD5, MICAL1, MICAL3, MITD1, MPLKIP, MTCL1, MYH10, NAT10, NEK2, NEXMIF, NOAZFP, NTNG2, NUP62, OR2A4, PDCD6IP, PIK3C3, PIK3CB, PIN1, PITPNM1, PKN1, PKN2, PKP4, PLK1, PPP1CC, PRC1, PSRC1, PTCH1, RAB11FIP3, RAB11FIP4, RAB8A, RACGAP1, RACK1, RALA, RALB, RAN, RAP2A, RASGEF1B, RCC2, RDX, RHOA, RNF8, SCCPDH, SEPTIN1, SEPTIN12, SEPTIN2, SEPTIN6, SEPTIN7, SH3GLB1, SHCBP1, SIRT2, SLC2A1, SPAG5, SPART, SPAST, SSH1, SVIL, TACC1, TBCK, TEX14, TOPORS, TRAPPC14, TRIOBP, TSG101, TTC19, TTC23L, TTC28, TTLL12, TXNDC9, UHMK1, URB2, USP3, USP50, USP8, UVRAG, VPS37B, VPS4A, VPS4B, WIZ, YPEL5, ZFYVE19, ZFYVE26
Column: 41467_2025_57671_MOESM4_ESM.xlsx-Midbody-Unnamed_3

Genes (60): ALKBH4, ARF1, ARF6, AURKB, CEP55, CIT, DCTN3, ECT2, FSD1, HMCN1, HMCN2, HTR3A, ICAM2, ITGB1, KATNBL1, KIF20A, KLHDC8B, LIMA1, MASTL, MEN1, MYH10, MYH9, MYLK, NDE1, NF2, OR2A4, PITPNM1, PKN1, PKN2, PLCD3, PLEKHG6, PLK4, PPP1CC, PSD, PSD2, PSTPIP1, RAB11A, RAB11FIP3, RAB11FIP4, RAB21, RACGAP1, RALA, RDX, RHOA, RHOB, RHOC, SEPTIN12, SEPTIN2, SEPTIN6, SEPTIN7, SNX18, SNX33, SNX9, SPIRE1, SPIRE2, SSH1, STAMBP, SVIL, WDR73, ZFYVE19
Column: 41467_2025_57671_MOESM4_ESM.xlsx-Cleavage_furrow-Unnamed_3

Genes (249): ABCB1, ACTR1A, AJUBA, AKAP9, ALMS1, ARPP19, ATM, AURKA, AURKB, BACH1, BIRC5, BLM, BORA, BRCA1, BRD4, BRSK1, BRSK2, BTRC, CALM3, CCNA2, CCNB1, CCNB2, CCNB3, CCND1, CCNH, CCNY, CCP110, CDC25A, CDC25B, CDC25C, CDC6, CDC7, CDK1, CDK14, CDK2, CDK4, CDK5RAP2, CDK5RAP3, CDK7, CDKN1A, CDKN2A, CDKN2B, CENPF, CEP131, CEP135, CEP152, CEP164, CEP192, CEP250, CEP290, CEP41, CEP43, CEP57, CEP63, CEP70, CEP72, CEP76, CEP78, CETN2, CHEK2, CHMP4C, CKAP5, CLASP1, CLSPN, CNTRL, CPAP, CSNK1D, CSNK1E, CTC1, CUL1, DBF4B, DCTN1, DCTN2, DCTN3, DNM2, DONSON, DTL, DYNC1H1, DYNC1I2, DYNLL1, ENSA, ESRRB, FBXL12, FBXL15, FBXL18, FBXL22, FBXL3, FBXL7, FBXL8, FBXO5, FBXW11, FHL1, FOXM1, FOXN3, FOXO4, GPR132, HAUS1, HAUS2, HAUS3, HAUS4, HAUS5, HAUS6, HAUS7, HAUS8, HMGA2, HMMR, HSP90AA1, HSPA2, HUS1, HUS1B, KAT14, KCNH5, KDM8, KHDRBS1, KIF14, LATS1, LCMT1, MAPRE1, MASTL, MECP2, MELK, MIIP, MNAT1, MRE11, MRNIP, MTA3, NAE1, NBN, NDE1, NEDD1, NEK2, NES, NINL, NOP53, ODF2, OFD1, OPTN, ORC1, PAFAH1B1, PBX1, PCM1, PCNT, PHLDA1, PHOX2B, PINX1, PKIA, PKMYT1, PLCB1, PLK1, PLK3, PLK4, PPM1D, PPME1, PPP1CB, PPP1R12A, PPP1R12B, PPP2R1A, PPP2R2A, PRKACA, PRKAR2B, PSMA1, PSMA2, PSMA3, PSMA4, PSMA5, PSMA6, PSMA7, PSMA8, PSMB1, PSMB10, PSMB11, PSMB2, PSMB3, PSMB4, PSMB5, PSMB6, PSMB7, PSMB8, PSMB9, PSMC1, PSMC2, PSMC3, PSMC4, PSMC5, PSMC6, PSMD1, PSMD10, PSMD11, PSMD12, PSMD13, PSMD14, PSMD2, PSMD3, PSMD4, PSMD5, PSMD6, PSMD7, PSMD8, PSMD9, PSME1, PSME2, PSME3, PSME4, PSMF1, RAB11A, RAD17, RAD21, RAD51B, RAD51C, RBX1, RCC2, RFPL1, RINT1, RNASEH2B, SDCCAG8, SEM1, SFI1, SIN3A, SKP1, SKP2, SMARCD3, SSNA1, STOX1, SYF2, TAF2, TAOK1, TAOK2, TAOK3, TICRR, TOPBP1, TPD52L1, TPX2, TRIM39, TUBA1A, TUBA4A, TUBB, TUBB4A, TUBB4B, TUBG1, USH1C, USP47, VPS4A, VPS4B, WEE1, WNT10B, YWHAE, YWHAG, ZFYVE19, ZNF830
Column: 41467_2025_57671_MOESM4_ESM.xlsx-G2-M_transition-Unnamed_3

Genes (109): ANAPC1, ANAPC11, ANAPC15, ANAPC4, ANAPC5, ANAPC7, ANKRD53, APC, ATM, AURKB, BECN1, BIRC5, BOD1, BUB1, BUB1B, BUB3, CCNB1, CDC16, CDC20, CDC23, CDC26, CDC27, CDC6, CDCA5, CDCA8, CDK5RAP2, CDT1, CENPC, CENPE, CENPF, CENPQ, CHAMP1, CHMP1A, CHMP1B, CHMP2A, CHMP2B, CHMP4A, CHMP4B, CHMP4C, CHMP5, CHMP6, CHMP7, CUL3, DCTN2, DLGAP5, DUSP1, DYNC1H1, DYNC1LI1, ESPL1, FBXO5, GEM, GEN1, HECW2, HNRNPU, IK, INCENP, KIF14, KIF18A, KIF22, KIF2B, KIF2C, KIFC1, KLHL22, KPNB1, LCMT1, MAD1L1, MAD2L1, MAD2L2, MAPK15, MEIOC, MIS12, MLH1, MOS, NDC80, NEK6, NSMCE2, NUF2, NUMA1, NUP62, PCID2, PIBF1, PINX1, PLK1, PSMG2, PSRC1, RAB11A, RAD21, RB1, RIOK2, RRS1, SACK1D, SEH1L, SPAG5, SPDL1, SPICE1, TACC3, TEX14, TPR, TRAPPC12, TRIP13, TTK, TTL, UBE2C, USP44, VPS4A, VPS4B, XRCC3, ZNF207, ZW10
Column: 41467_2025_57671_MOESM4_ESM.xlsx-Metaphase-Unnamed_3

Genes (128): ANAPC1, ANAPC10, ANAPC11, ANAPC13, ANAPC15, ANAPC16, ANAPC2, ANAPC4, ANAPC5, ANAPC7, APC, ATM, AURKA, AURKB, BIRC5, BUB1, BUB1B, BUB3, CCNB1, CDC16, CDC20, CDC20B, CDC23, CDC26, CDC27, CDC6, CDK1, CDK2, CDK5RAP2, CDT1, CENPE, CENPF, CLSPN, CUL3, CUL7, DLGAP5, DUSP1, DYNC1LI1, ECRG4, ESPL1, FBXO31, FBXO5, FMN2, FZR1, GEN1, HECW2, IK, KLHL22, LCMT1, MAD1L1, MAD2L1, MAD2L2, MAPK15, MOS, NDC80, NEK6, NSMCE2, PCID2, PLK1, PSMA1, PSMA2, PSMA3, PSMA4, PSMA5, PSMA6, PSMA7, PSMA8, PSMB1, PSMB10, PSMB11, PSMB2, PSMB3, PSMB4, PSMB5, PSMB6, PSMB7, PSMB8, PSMB9, PSMC1, PSMC2, PSMC3, PSMC4, PSMC5, PSMC6, PSMD1, PSMD10, PSMD11, PSMD12, PSMD13, PSMD14, PSMD2, PSMD3, PSMD4, PSMD5, PSMD6, PSMD7, PSMD8, PSMD9, PSME1, PSME2, PSME3, PSME4, PSMF1, PSMG2, PTEN, PTTG1, RAD21, RB1, RIOK2, RPS27A, SEM1, SPDL1, TACC3, TEX14, TPR, TRIP13, TTK, UBA52, UBB, UBC, UBE2C, UBE2D1, UBE2E1, UBE2S, USP44, XRCC3, ZNF207, ZW10
Column: 41467_2025_57671_MOESM4_ESM.xlsx-Anaphase-Unnamed_3

Genes (171): ACTR2, ACTR3, AHCTF1, ALKBH4, ANK3, ANKRD53, ANLN, ANXA11, APC, ARF1, ARL3, AURKA, AURKB, AURKC, BBS4, BCL2L1, BECN1, BIN3, BIRC5, BIRC6, BRCA2, CALM1, CALM2, CALM3, CCP110, CDC14A, CDC14B, CDC14C, CDC25B, CDC42, CDC6, CECR2, CENPA, CENPV, CEP55, CETN2, CFL1, CHMP1A, CHMP1B, CHMP2A, CHMP2B, CHMP3, CHMP4A, CHMP4B, CHMP4C, CHMP5, CHMP6, CHMP7, CIT, CKAP2, CNTROB, CSPP1, CUL3, CUL7, CXCR5, DCDC1, DCTN3, DRD2, DRD3, E2F7, E2F8, ECT2, EFHC1, ENTR1, ESPL1, FLCN, FMN2, FSD1, GIPC1, GIT1, INCENP, IST1, JTB, KIF13A, KIF14, KIF20A, KIF20B, KIF23, KIF3B, KIF4A, KIF4B, KLHDC8B, KLHL13, KLHL21, KLHL9, LZTS2, MAP10, MAP9, MITD1, MRGPRX2, MYH10, MYH9, MYO19, NOX5, NUP62, NUSAP1, OPN1LW, OPN1MW, OR1A2, OR2A4, PDCD6IP, PDXP, PIK3C3, PIK3R4, PIN1, PKN2, PKP4, PLK1, PLK2, PLK3, PLK4, PRC1, PRKCE, PRPF40A, RAB11A, RAB11FIP3, RAB11FIP4, RAB35, RACGAP1, RASA1, RHOA, RHOB, RHOC, ROCK1, ROCK2, ROPN1B, RTKN, RXFP3, SEPTIN1, SEPTIN10, SEPTIN11, SEPTIN12, SEPTIN14, SEPTIN2, SEPTIN3, SEPTIN4, SEPTIN5, SEPTIN6, SEPTIN7, SEPTIN8, SEPTIN9, SETD2, SH3GLB1, SHCBP1L, SNX18, SNX33, SNX9, SON, SPAST, SPIRE1, SPIRE2, SPTBN1, SSTR5, STAMBP, STMN1, SVIL, TAS1R2, TAS2R13, TEX14, TMEM250, TRIM36, TTC19, UNC119, USP8, UVRAG, VPS4A, VPS4B, WASHC5, ZFYVE19, ZFYVE26, ZNF365
Column: 41467_2025_57671_MOESM4_ESM.xlsx-Cytokinesis-Unnamed_3

Genes (250): ACVR1, ACVR1B, ADAM17, ADAMTS1, AIF1, AKT1, ANKRD17, ANXA1, APEX1, APPL1, APPL2, ARID3A, ATM, AURKA, BACH1, BAX, BCAT1, BCL2, BID, BRD4, BRD7, BTG2, BTN2A2, CACUL1, CAMK2A, CARM1, CASP2, CCL2, CCNA1, CCNB1, CCND1, CCND2, CCND3, CCNE1, CCNE2, CCNH, CDC25A, CDC25C, CDC34, CDC45, CDC6, CDC7, CDC73, CDK1, CDK10, CDK2, CDK2AP2, CDK3, CDK4, CDK6, CDK7, CDKN1A, CDKN1B, CDKN2A, CDKN2B, CDKN2C, CDKN2D, CDKN3, CDT1, CHEK2, CNOT1, CNOT10, CNOT11, CNOT12, CNOT2, CNOT3, CNOT4, CNOT6, CNOT6L, CNOT7, CNOT8, CNOT9, CRADD, CRLF3, CTDSP1, CTDSP2, CTDSPL, CUL1, CUL2, CUL3, CUL4A, CUL4B, CUL5, CYP1A1, DACT1, DBF4, DCUN1D3, DDX3X, DGKZ, DHFR, E2F1, E2F3, E2F4, E2F6, E2F7, E2F8, ECD, EGFR, EIF4E, EIF4EBP1, EIF4G1, EP300, ESRRB, EZH2, FAM107A, FBXO31, FBXO5, FBXO7, FGF10, FHL1, GADD45A, GFI1, GFI1B, GIGYF2, GJC2, GML, GMNN, GPNMB, GPR132, GSPT1, GTSE1, HINFP, HYAL1, ID2, ID4, INHBA, INO80, IQGAP3, ITGB1, JADE1, KANK2, KCNA5, KHDRBS1, KIF14, KLF11, KLF4, KMT2E, LATS1, LATS2, LSM10, LSM11, MAX, MCM10, MCM2, MCM3, MCM4, MCM5, MCM6, MCM7, MCM8, MDM2, MDM4, MEPCE, MNAT1, MTBP, MUC1, MYC, MYO16, NACC2, NASP, NPAT, ORC1, ORC2, ORC3, ORC4, ORC5, ORC6, PCBP4, PCNA, PHF8, PIAS1, PIDD1, PIM2, PKD1, PKD2, PLAGL1, PLCB1, PLK2, PLK3, PLK5, PLRG1, PML, POLA1, POLA2, POLE, POLE2, POLE3, POLE4, PPAT, PPP2R5C, PPP3CA, PPP6C, PRIM1, PRIM2, PRKDC, PRMT1, PRMT2, PSME1, PSME2, PSME3, PTEN, PTPN6, RB1, RBBP8, RBL1, RBL2, RBM38, RCC1, RDX, RFWD3, RGCC, RHOU, RIPK1, RPA1, RPA2, RPA3, RPA4, RPL26, RPS27L, RPS6KB1, RPTOR, RRM2, SENP2, SFN, SKP2, SLFN11, SOX4, SPDYA, TAF10, TCF3, TERT, TFDP1, TFDP2, TFDP3, TM4SF5, TMEM14B, TP53, TRIAP1, TRIM71, TYMS, UBE2E2, USP26, USP29, USP37, WEE1, ZC3H12D, ZNF324, ZNF385A, ZNF655, ZPR1
Column: 41467_2025_57671_MOESM4_ESM.xlsx-G1-S_Transition-Unnamed_3

Paper: PMC11890761 (part 1 of 4)
